Source: Rummagene, which extracts columns of genes from supplementary tables. Genes are given as human symbols even where the study used another organism, and not in the table's order.

Genes (25): ACOT1 OSBPL9 SNAI2 MT1X PDK4 SSX4 SSX2 LDLR FCRLA BMF LSS MT2A ASPA SLC2A10 DHCR7 ECI2 PLIN2 HTR2B MT1E ANGPTL4 ECH1 MSMO1 PRUNE2 FADS1 SQLE
Column: mv-v23-680.nxml--Up_in_MCTS_vs_uncultured_tumours
Caption: cells (von Willebrand factor), and T-cells (CD3D, CD8A, and CD2) in the cell cultures (**Table 1**)  List of selected genes, including the ten most up- and downregulated, from the microarray rank product (RP) analysis (≥ 2fold up- or down- regulated, q≤0.05) in multicellular tumour spheroids (MCTS) versus uncultured tumours and MCTS versus adherent cultures (see supplementary data for the complete list)Gene symbolVGFID3MIR1974ILMN_1881909ID2CTGFID1SRGNNPTX1PENKCAPSODC1RNU1A3CYR61LOC389342MAL2CDCA7WFDC1HSP90B1IFI6LAMA1THBS2CTSL1EIF5AQPCT

Genes (23): HBB HLA-DRA ARHGDIB CD3D VWF C1QC HLA-DMB VCAM1 HBA2 CD2 CD8A CD14 C1QB TYROBP CD74 SLC15A3 CD68 HLA-DPA1 ITGB2 IL18BP CDH1 CXCL16 HLA-DRB1
Column: mv-v23-680.nxml--Up_in_MCTS_vs_adherent_cultures

Genes (25): MAL ANGPTL4 CLCNKA MT2A CREB1 ADGRA3 AEBP1 CDH19 SSX5 MT1X BMF COL16A1 MT1E PDK4 FADS1 ASPA LSS IL17D SSX2 NRXN2 MT1G PKNOX2 APOD SSX4 SLC2A10
Column: mv-v23-680.nxml--Unnamed_4

Genes (21): CCN1 NPTX1 CTSL QPCT IFI6 LAMA1 WFDC1 PENK EIF5A CCN2 ID2 THBS2 ID1 CAPS SRGN VGF MAL2 ID3 HSP90B1 CDCA7 ODC1
Column: mv-v23-680.nxml--Unnamed_6

Paper: PMC5632686
